Source: Rummagene, which extracts columns of genes from supplementary tables. Genes are given as human symbols even where the study used another organism, and not in the table's order.

Genes (16): FAU, HTR1E, RPS15, RPS16, RPS17, RPS18, RPS19, RPS20, RPS21, RPS23, RPS24, RPS25, RPS26, RPS27, RPS28, RPS29
Column: mz4c00845_si_001.pdf-2-run

Paper: PMC11924324
